Paper: PMC9018503
Gene lists read by software from the paper's tables and supplementary files (Rummagene). Names were converted to human gene symbols, whatever the organism studied; row order is not kept.

Column: v1.xml-Table_2-Human
Genes (18): ATXN7L3 CSTPP1 EPDR1 FGFRL1 GLIS2 HROB LDLRAD4 LRP5 MEOX1 MINDY4 MPP3 NBEAL1 RND1 RSPO3 SFRP4 SMCO3 SOST SPON2

Column: v1.xml-Table_3-Unnamed_0
Genes (9): C11orf24 CACNB3 CYP20A1 GLIS2 LRP5 MINDY4 RAPH1 SMCO3 TMEM175
